Paper: PMC11263213
Gene lists read by software from the paper's tables and supplementary files (Rummagene). Names were converted to human gene symbols, whatever the organism studied; row order is not kept.

Column: DataSheet_1.pdf-1-Marker
Genes (22): CD9, CD33, CD38, CD274, MRC1, CD7, CD163, CD44, SPN, CD19, CD68, CD4, IL3RA, CD14, PTPRC, THBD, B3GAT1, CCR7, CD69, CD27, CTLA4, IL7R
